Paper: PMC5946446 (part 2 of 2)
Source: Rummagene, which extracts columns of genes from supplementary tables. Genes are given as human symbols even where the study used another organism, and not in the table's order.

Column: 12864_2018_4738_MOESM2_ESM.xlsx-cumulus_specific-Unnamed_2
Genes (1706): CYP2U1, SECTM1, E2F7, VARS2, COLGALT1, ZNF142, SCARB1, TNS3, C8G, ZNF189, SH3BGR, NOM1, ZNF41, VEGFB, GABRA2, SLC27A3, TFR2, LOXL3, TULP2, SPRYD3, SLC5A8, ADAM28, KLK1, MMP16, PGAP3, ZNF500, ADCY6, PDK4, ZBTB24, F2, TAGLN, BTG3, WDR6, KCNC4, CCDC184, FRMD8, CTSH, POLR3GL, CATSPERD, MSRA, PLSCR4, ZNF333, FASN, SRC, LONRF3, TRAF1, DBNDD1, TSHZ2, PAQR8, G6PD, C2CD2, SPATA7, FAIM2, FAM3A, SYDE1, SLC16A5, FRK, COLEC11, POLR3E, INHBA, BLTP2, GTF2IRD1, RECK, DPYSL2, RRAD, ADAMTS7, MYEF2, RUSF1, SYK, SETD2, MLLT1, ADORA1, SCHIP1, TSC22D3, CHD3, FUCA2, TRIM41, USHBP1, FES, IGFBP4, TMEM229B, LFNG, MAN2A2, DESI2, ZDHHC7, POLR3F, KDM2A, C3orf49, NR2F6, SERPING1, XPC, FUT4, FBXW9, ACOX3, MCAM, CD276, PDLIM4, MTHFD1L, ZSCAN2, ZC3HAV1, COL4A3, HSD3B7, IRS1, LIMS2, PANK4, TTPA, TSPAN9, FAM107A, EPDR1, CLUH, PAK4, EMC1, ARSK, COMTD1, SFI1, QPRT, BHLHE41, C2CD2L, OSBPL7, IQCE, RBM47, TSSK3, FAS, GIGYF1, GRAMD1C, GLB1L, PLCD3, ARHGAP31, NUMA1, G0S2, PRSS12, CREB3L4, KRT1, CPPED1, GPR183, OXSR1, BAP1, KCTD8, ZNFX1, STAMBPL1, RASSF1, KLHL28, PIDD1, PLEKHG6, LXN, MBLAC2, IPO8, PODXL2, PLXNB2, ERBB3, C3, URGCP, SLC7A1, SLC16A7, ACSBG1, SLC27A4, NRTN, CBX4, ADAMTS1, PON3, IFITM2, LRRC3B, ITGA3, ALOX5AP, TET1, ADPRS, ARMCX2, MX1, R3HCC1, PPP2R5B, DAG1, GLYCTK, STARD3, ZNF644, GUCY1A1, INSL3, TBC1D12, SERPINF2, TNFAIP2, FIBIN, FAM114A1, JMJD4, EARS2, CALB2, PHLDA1, ACAD10, SELENON, TTC38, MSS51, PYCR1, OXTR, ABHD8, RTL5, LCOR, ZFP62, KBTBD6, ALG1, MAP2K7, MAGED4B, FHL3, JOSD2, TMEM132A, SPEF2, THRA, AGAP3, SHBG, ETNK2, KREMEN1, CA5B, RASSF4, CCNJL, FAM131A, COQ8B, DDIT4L, TRAPPC14, OR6F1, SLITRK2, ADAM23, ADAMTS9, PALMD, ZNF484, MED12, BIN1, RNF149, KCTD20, UBQLN4, MAGEE2, TNKS2, MAP3K5, RECQL5, ADAM9, H2BC21, FMOD, COL4A1, TBCCD1, IGIP, CHST15, TIMP1, PPP6R2, C1orf216, ARHGAP32, RANGAP1, EML3, PRRC2B, BAK1, PPP1R14A, MAP1A, CDH8, ZMAT1, PRKAG2, ALDH4A1, DOLPP1, LTF, ZNF672, B3GNT8, RHOV, SUSD4, OPALIN, NCR3, RELL1, ADGRL4, IMPDH1, PRR5, KDM8, MICU3, PDGFRL, UNC119B, GMEB2, BLVRA, GORAB, ZEB2, MC4R, FGF11, HAPLN3, TRAPPC6A, ATXN7L3, CA14, P3H3, BACE1, AFF4, ZBTB8A, SLC10A5, TSPAN15, TRPM7, SSPN, GPT, WBP1L, LZTS3, KCTD15, ABHD13, MT1A, CNPY3, SRD5A1, PLEKHA2, NCDN, EP400, EMP3, SEL1L3, WNT11, POSTN, SNX31, ABHD14B, PYGL, HEPH, ERAS, S100A1, NOL9, MLYCD, EHD2, DHRS3, MBOAT7, KIRREL1, DENND2A, PARP14, SERTAD4, SLC33A1, LRP10, CLEC3B, WWC2, HS3ST1, NEXMIF, PGM2, GPRC5B, RRP7A, CHCHD10, NPR3, NCOA7, CREG2, TTBK2, SYT5, CCDC158, GGA1, HTRA1, PCDHGA2, SCG2, ITGB8, RCAN1, GLYAT, GALNT18, CAPN1, MYL9, CCDC9, RARA, SMARCD3, SLC28A2, WBP1, RING1, OPLAH, B3GALT6, BMP1, ERBB2, LRP1, CCND3, PCED1B, EPM2A, RGS19, SETD5, MYC, SLC10A1, FZD10, KCNJ11, TMEM176A, OAF, ITGAV, TMEM17, DMAC1, TBC1D22A, PRKCB, USP31, RBM11, SLC35E1, FEM1A, ARNT, AMOTL2, MAOB, SOX4, MAGED1, FAM20C, RAPGEF2, RTL8A, GPX3, SH2B1, C1QTNF1, ANKRD11, ENOSF1, DAZAP1, RHBG, HPCA, BHMT2, PFKFB3, PNPO, PTGDS, CCNF, MTNAP1, FCSK, PACSIN3, FBXO11, PIGO, NRIP1, TXNRD3, SRPX2, IFNGR2, ABCC1, BICD1, ARMC6, CLDN3, RAB3A, S1PR5, RHBDD3, GYPC, RIC8A, BRD1, DCHS1, CITED1, MAN1B1, WDR7, ZNF25, IFIT1, ZNF821, RNPEPL1, CLCN7, PFKP, ZNF358, MTG2, NEURL2, TLE2, PGGHG, ANGPTL4, CPVL, CSRNP3, MZF1, QSOX1, TTC8, CAD, AKAP5, CHML, EPN1, ORAI3, SPIN4, RETREG2, CDCP1, SLC22A3, SMYD4, LRRC3, CNNM3, NHSL1, STOX2, ZNF331, B4GALNT1, ZNF383, ITPKC, KDM3B, HEG1, GRK6, ZNF740, LPL, TMEM220, KLK4, D2HGDH, TGFB1I1, SLX4IP, COXFA4L2, DPYD, KLF10, PNMA8A, HMOX1, GLRB, ZBTB39, RETSAT, MMP14, POFUT3, PEPD, PLPP3, NPY5R, DDAH2, WDR81, FIZ1, MOXD1, PIP4P2, MTMR10, SBNO2, STARD5, PPP1R42, IGF2R, DHX34, CARTPT, HOXC4, CTSL, CA10, ASIP, PIF1, KIFC2, STAB1, CDC42BPB, CIMIP2B, LRRN3, INPP5E, MAP3K2, ADAM15, CIAO1, CANT1, PKD2L1, FBLN1, PRRG3, ARHGAP20, PIK3IP1, LDLRAD3, ZC3H12A, ECE1, ACSS1, PYGB, RYR2, MDC1, PCDH8, LHPP, SREBF1, KDM5C, CTNND2, PGAP4, MINDY1, ISG15, FZD1, FSHB, SORBS2, FSHR, DYNC2I1, PODNL1, RABL6, PLD3, PKDCC, C20orf96, STX10, SLC25A34, DCAF10, TMED1, DPP7, APBB1, CUL7, CREBZF, FBXO17, PFKFB4, BCDIN3D, FAR2, MDFIC, SEMA6A, ASB16, ZSCAN25, SLC35H1, ALG10, C1QTNF6, ZDHHC14, RUBCN, METTL17, CRIP3, CLEC11A, RAB29, SLX4, SNRNP70, PLAC8, THBS3, DBNDD2, OCIAD2, LAMA1, NUP210, RGS4, MANSC4, MATN2, PROSER2, NES, MOB3C, MED16, ZMYND12, NDE1, SV2A, SHROOM1, KIF1C, NCEH1, SCO1, OR11H7, TCN2, RIN2, ZDHHC9, PAQR3, TGM2, IL18BP, TLCD5, COL4A4, NFATC2IP, EZH1, GRB14, CDH2, ZNF711, PFKL, SLC29A2, SLC2A10, HPDL, SMIM1, LRRC61, GSTM4, ZNF704, MAP6D1, MTA2, ECHDC2, ZNF793, FAM20B, CUX1, KCNE5, SLC66A1, PTGR1, AFDN, CDH12, IDH2, AR, OSGIN1, GALNS, MSANTD2, PRELP, KLHL13, GTPBP3, EGR3, MAP3K11, NHLRC1, HIPK1, CAVIN3, IGSF3, AMACR, TEKT2, ZNF605, AEN, MFSD12, CHD7, VAMP1, ZC3H6, EML6, GUCY2C, RCC2, ZNF768, TMCO2, FANCA, ARHGEF1, TIMP3, NPY1R, GSK3A, GORASP1, BEX5, CCDC71, HSPG2, SKIL, HSD17B14, NFKBIL1, TNPO2, ZMYM4, RALGAPA2, KCNH2, ST8SIA5, NDRG2, CHMP4C, SH3BGRL, LUM, LAMC1, CHST11, PXDC1, YOD1, RAB20, RTP4, TAB1, LAMC2, CCDC80, RNF208, ZNF527, GAL3ST4, ATP4B, SVOP, IDS, LMF1, PKD2, ANTXR1, WEE1, BHLHE40, POLE, CACHD1, AASS, ZNF148, ARHGAP1, ZNF891, CADM4, CTSK, PLOD3, AEBP1, TICAM2, GPD1, PGBD1, ZNF132, SHPK, CORO7, STAMBP, SLC30A2, SIT1, TSPAN17, SMOC2, IL4I1, COLGALT2, TRIL, ARHGEF6, SACK1A, ARHGAP6, EFEMP2, ZNF687, ACP4, MSI2, NHLRC3, TLR6, THPO, NR1D2, TRIP6, RRAS, GEM, KHNYN, HIPK2, BET1L, NUBP2, TNFRSF1A, GFRA1, IFT172, STUM, TAP2, PUS7, TNRC6C, LARGE2, PM20D2, SEMA6D, TCF21, EVL, CCDC17, MARVELD1, PLCB4, TMC6, KCNN1, ABCA2, MITF, ACTG2, VWA1, BORCS6, TBC1D9, TYK2, FKBPL, DUSP18, AP5Z1, PACRG, GSTA5, SLC45A2, GATA6, HCN1, BTC, AGBL3, CMPK2, POPDC3, CHRNB4, LGALSL, AMY2B, PEG10, TYW3, SFTPA1, ZXDC, CBX6, TTC23, GSTT1, MST1, PPIP5K1, ZNF202, CGRRF1, LENG9, SPEF1, XYLT2, HNRNPA0, EID2, ALDH6A1, NLGN1, CYP27A1, POLD4, ASXL1, NFKBID, A4GALT, RAB38, DYDC2, ZSWIM6, RNF135, PABPC5, CYP11A1, ENPP6, MPPE1, OR2G2, TCAF1, AIFM2, PRRC2A, SEMA4D, TRAPPC12, HS3ST5, NEDD9, CSRNP1, SETD4, AUP1, CDC42EP1, ANGPTL2, FBXL8, RSPH1, TTPAL, SLC25A37, LRP5, ACSF3, ZNF212, AP1G2, PLPP7, CLASP1, MAML3, SLC35E2B, CHAC2, NFAT5, TMEM187, MSL1, PTRH1, DUS2, PLOD1, FICD, ACSM1, MIB2, SASH1, SLC41A3, BTBD7, HYI, PCBP4, PEF1, ARHGAP21, CLSTN3, H1-10, SLC25A46, PIK3AP1, ORAI2, COL1A1, NPHP3, E4F1, ABCD1, CHPF2, TPP1, CAVIN1, SYCE1L, PEX6, SDC4, GZF1, IBA57, TCAP, OSBPL5, ELMO3, HFE, SLC46A3, MIA, TMEM102, KIF18B, ZNF408, TAPBPL, PAM, CPSF7, CNOT12, CCDC8, PTK7, SPSB1, NFKBIZ, P3H2, PTGES, CD82, MTMR8, METTL25, IGFBP6, INCA1, DVL3, PHYKPL, KRCC1, DNAI4, UBA7, PARP10, SLC19A1, ISG20L2, GIT1, PWWP3B, LRRC14, TGFBI, SEMA7A, ARHGEF25, PSKH1, CRYBA4, HPSE, CD72, SPAG1, TRIM62, STPG1, MAFF, KDM4B, DEF8, METTL27, ADAMTSL4, DSEL, HSD17B7, LMF2, LUZP1, DRC4, H1-4, IL11RA, TRANK1, RAB11FIP3, TMEM63A, PDGFC, S100A14, DCXR, PCDH17, FYCO1, SH3GL3, TMEM259, FBN2, STARD7, DDX51, NDN, PDE7B, KAT14, EMB, ELMO1, NTRK1, PHYHIP, GREM1, MAP3K1, GAS2L1, PARM1, GABRB1, PHGDH, ZNF205, CHRD, F8, MAT1A, FMO4, GBA1, OBSL1, GTF3C4, AP5B1, DIDO1, SPG11, SPARC, CDAN1, MAGEL2, SFRP4, ABCA3, GABRE, PLEKHH2, CLN6, AMIGO3, SMO, SLC2A12, DDX11, ARHGEF7, SAXO5, STAT5A, FAM234B, HYDIN, GPR171, OR5P3, PIP5K1A, USPL1, NRXN2, IFIH1, PPP1R16A, TXNRD2, MID1IP1, CFAP119, ZNF432, ARSG, VMA12, SERPINB8, STRN4, TIPE3, ID1, CALHM2, POFUT4, ARHGEF10L, KCND2, MARK1, TBC1D10B, HDGF, SLC39A11, INTS6L, VPS13D, HDAC5, PIGQ, TNFRSF6B, TRIM25, TAF15, FOXP4, AHSG, TLL2, PPP1R3B, MOGS, DPH1, APP, ZNF827, KLF6, MADD, RPRM, CASP7, SLC5A2, NTM, SGPP1, KIF21A, SLC26A2, CLCN3, DENND6B, RNF157, COL16A1, PLOD2, CH25H, LZTS1, HACL2, MINDY4, DHRS13, PTGFRN, IDUA, IL4R, CHST8, SMARCC2, PARD6G, YPEL1, AARS2, SLC4A3, FZD9, ADAMTS19, LGALS9, S1PR1, RRAGB, APOL3, WDR27, FADS2, RND3, PRICKLE3, TNIP2, MAGEH1, LTBP3, GPR180, CTIF, PTPRF, ZFP36L2, THAP12, PDP2, SYMPK, TYRO3, ZNF48, POGK, DOHH, GSTA3, CGREF1, VASP, CPLANE2, MBD3, COL6A2, FBXW8, ABCC8, SEMA4B, KRT10, ELAC1, DKKL1, EML2, EBF4, KLHL22, TNFRSF12A, TAPT1, ODAD4, RNF144A, PNPLA7, AGO4, LDLR, CYB5D2, PLEKHA4, FECH, TRIM45, APOOL, FLRT3, FAM120C, STAG2, TJP3, FUT6, HEMK1, EPHA2, LTA4H, KLHL26, PIGG, NIBAN1, RAMP1, GBGT1, ZNF536, SLC2A4RG, KLHL17, TTLL7, KRT2, FANCE, OLFML2B, MT1E, JAK3, NEK9, POP1, TACO1, SLC9A6, SERPINB1, SAP25, PCYT2, MTMR4, HID1, FLT3LG, WDR90, TMEM144, SHISA4, SIK2, L3HYPDH, ALKBH4, KIF13A, IFI35, FKBP11, TTL, LDB1, TPBG, ABTB3, BLOC1S4, PDCD1, USF3, IGSF8, JUP, ACTA1, RBM43, EVC2, S100A13, TP53I13, PRAF2, PLCD1, NEK8, SNTN, ITGB3, ANG, TIA1, FOSB, DALRD3, KCNIP4, RGS17, UBALD2, NLRX1, DCPH1, PCOLCE2, GREB1, APOE, CD99, UFSP1, SLC52A3, SULT2A1, FAH, CTBP1, ALG12, THNSL2, BRINP1, EPB41L1, AGFG2, TBC1D17, TMEM140, CPXM1, TLNRD1, GALM, PPM1M, H6PD, PYCARD, FLRT2, NDST1, GOLM1, PLEKHD1, SEC16A, CSTF2T, LZTR1, MAP2, TSPAN4, QRFPR, SPIN2A, ABHD1, ALDH16A1, ZBTB20, CISH, LY6G5B, ITM2C, SLC38A10, GSTA2, WFS1, ANGPT2, TOX2, RCOR3, ESR1, LTB, SOCS1, TMEM8B, ZNF175, IFI6, CCDC178, KHDRBS2, SLC34A2, SLC41A1, ANGEL1, FADS1, SUPT4H1, PRKAR2B, AMDHD2, MAP10, GGACT, PLN, MAB21L2, PLBD2, OR4K5, SPATA16, MAPK8IP1, CES2, GSTCD, DAPK1, NR5A1, APOA1, RASGRP3, IFT140, BICD2, SPAG8, SLC27A1, RAVER2, CSAD, ZC3H7A, CHD9, MTMR11, AGBL5, CAVIN2, SAMD11, SMPD1, GLCCI1, MOCOS, ASB15, ADPRH, WWTR1, ESRRA, FKBP10, GRHL1, LARS2, EME2, CCN1, ETV2, UBQLN2, FURIN, ASB13, MAN2C1, SLC25A25, DGCR2, CXCL12, TUBA8, SPARCL1, RNF44, KLC2, CCDC142, EMSY, ASB12, FGD5, RSAD1, BEX2, KLF3, CAVIN4, HEBP2, RETREG1, HEXD, SPOPL, SCUBE3, PGBD2, GPC1, ACBD6, CDH6, CLASRP, RMDN2, CCDC138, RBM19, KDM5B, MOB3B, EPHX2, GRAMD4, SPECC1L, GSN, TSC22D4, ALPK1, TACR1, GARRE1, IL27RA, ASS1, ADRB2, LRRC24, CRY2, PLEKHA5, TNFRSF1B, DCUN1D2, PLEK, CHTF18, SH3BP4, YARS2, P2RY6, RHOQ, FUT1, L2HGDH, IKBIP, RNF215, PBXIP1, PLCB3, XYLT1, APBB3, LZTS2, AIF1L, ATXN1L, KDM6A, DPF3, MIGA2, MCCC2, ZSCAN20, PML, RASSF9, NEURL4, LRFN3, MTHFD2L, SULT1A1, RAB33A, MAP3K3, CAPN5, LTC4S, CYSRT1, CYBA, ABTB1, DPP9, ALDH3B1, BCL9, FAM193B, PPM1J, METTL4, SLC13A3, CA11, ENGASE, NLE1, CAMTA2, ARHGEF40, REN, SLC16A3, SH3RF2, LRP12, RBBP9, PNMA1, ZNF521, LRRC41, CASP4, STAT6, ARMCX6, KRT18, VOPP1, RDH13, ARHGEF2, ADAMTS3, TEP1, SLC38A2, BCAR1, GPR75, KCNJ8, TMEM176B, TMEM129, SMUG1, NEU3, ULK1, ZFP57, EPHA5, CMTM5, MIEF2, FLVCR1, CLIC3, TMEM156, NR3C1, SPIN2B, ALDH1L1, USP24, DDO, PDGFRA, CPED1, CXCL3, PLEKHF1, CPNE8, PPP2R3A, CSPG4, INHBB, ZNF580, SLC22A17, PCDH20, PDPR, PDZK1IP1, PLD2, SPACA6, PGPEP1, PHF2, ARMCX3, CCDC183, PI4KA, DUSP15, KLHL24, DHRS7, NSD1, RGCC, INHA, HSPB6, WDR62, TMEM79, SPHK2, CLCN2, ZNF365, KANK2, GAA, ZNF10, AOX1, CLSTN1, REEP2, CITED4, ZSCAN23, SLC26A11, ROR2, SOD3, PRKCSH, SLC22A16, URB1, CXCL16, EPN2, PFAS, AKT2, FOXRED2, PARS2, ADSS1, SPATS2L, RGMB, COG3, LAT, PLEKHO2, ENTPD1, FHIP2B, CLPTM1, JRKL, PPP2R5A, SLC24A5, MOG, NRP1, GYG2, CELSR2, RHBDL1, KCTD18, MOSMO, IER2, DLL4, COL18A1, NUDT18, SHF, B3GALT2, CDC14A, TPCN2, PRKAG3, SCAI, PLAU, WIPI1, HK2, ITSN1, POMT1, KANSL1L, CARD6, TMEM94, PLIN4, FBXW5, ASMTL, EGR2, GTPBP8, MACROH2A2, PCK2, PRR15, CDH11, CASQ1, GALNT16, RGS6, CREB3, B4GALT2, MDH1B, ZNF789, INSR, CRACR2B, CTSF, HOXC8, B3GALT4, TMEM200A, PTER, RENBP, MYH11, OTULIN, ARMCX1, TDG, MIDN, HS6ST1, UBALD1, PBX2, PLEKHH1, SDR39U1, MROH1, ZNF350, FRAT2, RXRB, ASPH, RPS6KB2, VNN2, TNNT1, SLC12A7, NTN4, TPD52L1, RGL2, ST3GAL5, AFF2, PARP3, ANKRD50, RIMKLB, RBSN, NEK10, VILL, TCIM, TBC1D13, IKBKE, MDN1, LEMD2, ANXA1, GLB1, IHH, UCP2, USP18, ALS2CL, COMMD5, ANKRD9, SGK1, TMCO4, FBP1, MORN1, PHEX, AMIGO2, TLN1, COTL1, TSHZ1, TAMALIN, FKRP, MAP3K8, CCDC85B, AMH, TUT1, SREBF2, ZNF584, GULP1, SYNE3, FAM3C, ROCK2, POGLUT1, ABCC5, FATE1, TNK1, MTMR9, BCAM, ANKH, PYY, CUL9, KLHL31, CORO1B, SRF, RBKS, AP2A1, MEP1B, ACP2, ADAMTS6, ZNF668, JSRP1, RANBP6, LRRC73, GSG1L, COLQ, SEMA4G, IL33, SMOX, ANGPT4, DST, NRBP2, TMEM175, IL17RC, NPAS2, CAPS, SLC43A2, ACAP1, IL6R, FAN1, AK8, TACR2, IL20RA, ZKSCAN7, KCTD11, CHRDL1, SLC12A4, CLDN7, TULP3, GAB2, PEX26, BMI1, TEAD2, TPRA1, CTDSP1, PCSK7, TREX1, WIPF3, KMT2A, SAT2, TCEAL9, ZNF445, AIG1, GNE, PCNX3, ZNF554, PROS1, PEMT, PIK3R2, R3HCC1L, GRAMD2B, SLC39A3, EPO, EIF2AK2, TMLHE, SERPINH1, SFXN5, AKAP13, ST3GAL1, STK17B, GRN, ODAD2, STK11IP, POLH, NXNL2, ZNF581, SCRN2, CACTIN, SLC38A5, REXO4, MAGED2, COLEC10, MXRA8, ATG9A, FAM78A, TMUB2, SLC38A1, KHSRP, ABCB6, LCK, GABBR1, SLC37A1, FNDC4, PACS1, SZT2, JAM2, PKN1, IKZF5, NECTIN2, CYP19A1, RBFA, NYNRIN, GATA4, EMX2, HEXIM1, VNN1, TNS1, SLC39A13, FXYD1, NDRG1, ZBTB3, SYNC, ZGPAT, PMEPA1, ZNF629, LRRC2, RGS7, SYNPO, CRISPLD2, DCP1B, VWA5A, ZNF688, LCAT, JMY, SMTN, ACSF2, AKAP4, INPPL1, LRRN2, TAOK2, B3GAT3, ACHE, TOR1AIP2, TUBGCP6, CCDC69, ABCC10, DRC11, LGALS3BP, CSRP1

Column: 12864_2018_4738_MOESM4_ESM.xlsx-additional_file_4-Unnamed_12
Caption: in COCs corresponding to ligand and receptor proteins, respectively, with the potential to form 1**4**  Annotation of the 14,011 Ensembl pairs of genes corresponding to potential ligand-receptor or receptor-receptor interactions between oocytes and cumulus cells. Table containing Ensembl identifiers, expression levels and annotation of genes corresponding to potential ligand-receptor or receptor-receptor interactions between oocytes and cumulus cells. (XLSX 1381 kb)
Genes (191): RGS2, OSMR, KDR, FGFR2, RIC8B, CCT5, ABHD6, EPHA4, CCT4, FGFR1, TRADD, YES1, TFRC, LCK, PTPRB, ALCAM, DDR2, RIPK1, DDR1, DOK4, PDGFRA, TGFBR2, TNK1, GRM7, TGFBR3, CSF1R, GABRB1, NRTN, USP33, ITGB5, FYN, PTPN6, ROR2, IL6R, BMPR2, RAMP1, SYK, CCT3, TULP3, JAK1, CCT7, ACVR2B, SMAD3, TCP1, TMOD2, GABRG1, IL4R, TNK2, GRIA3, FRS2, ERBB3, FGR, INSR, GABRA4, HSPA1L, GABRA2, IGF1R, HSPD1, ACVR1, PLXNB2, RNMT, ADRB2, MST1R, BDNF, SKAP1, ZAP70, GPR84, AIP, CSPG4, PTPRA, APP, TRIP6, NTRK1, RP9, EPHA1, TNFRSF1A, TLR7, ABCG5, MAPK14, KIT, ITPR2, NRG1, CRY1, CCT2, FKBP4, GABRE, BTK, EPHA10, PORCN, LRP8, MTNR1A, TGFBR1, CNPY2, ABHD12, EPS8, STAP1, BMPR1A, CSK, GPER1, HSPA1A, PPM1L, SRPRA, DLG1, TEK, LIFR, RAMP2, ABCG8, LRP5, TAOK2, JAK3, ADGRV1, FLT1, BIRC2, SACM1L, GPR37, LDLR, AHI1, ITGA3, SRPRB, KCTD16, RPH3AL, EPHA2, JAK2, SDCBP, CD40, GRIK2, ROS1, AHR, APBB1IP, PDGFC, TRAF3, KCTD8, LRP2, PKD2L1, ADCYAP1, LCP2, EGFR, ANGPT4, ERBB2, TRAT1, HTRA2, VLDLR, TM7SF2, PEX5L, CACNG3, PIK3R1, CD44, DLG4, PLXNA2, STOML2, DIABLO, AKAP4, RPGRIP1L, SRP9, HOMER2, FRK, LYN, CD247, USP20, PHB1, LRP6, IL6ST, B2M, EPHA6, CAPRIN2, PLXDC1, DLG3, CD3E, PLEK, GABRG2, EPHA5, CD3G, TYK2, PTPRM, ANGPT1, ACVR2A, EPHA7, BMPR1B, MCOLN1, TEC, DYNLT1, GRK2, HFE, TFR2, TF, NOTCH2, TRAF6, LRP1, C3, BCL10, DOK1
